Paper: PMC6100237
Source: Rummagene, which extracts columns of genes from supplementary tables. Genes are given as human symbols even where the study used another organism, and not in the table's order.

Column: molecules-23-01555.nxml--Protein_Abbreviation
Genes (41): MME CACNA1G TRPC3 FAT2 PRKCG ATXN1 RPSA2 EEF2 PLD3 GRIA1 AFG3L2 KCNC3 PDYN TGM6 STUB1 KCND3 PNPT1 NPTX1 FGF14 ELOVL5 ATXN10 SPTBN2 TMEM240 PLEKHG4 TTBK2 GRM1 DAB1 ATXN7 PPP2R2B GRIA2 SAMD9L NOP56 CACNA1A SLC6A12 ELOVL4 VPS13D CCDC88C PUM1 ITPR1 TBP TWNK
